Paper: PMC10128528
Source: Rummagene, which extracts columns of genes from supplementary tables. Genes are given as human symbols even where the study used another organism, and not in the table's order.

Column: KEPI_18_2202835.nxml--Gene
Caption: 10−7. We observed little evidence of inter-study heterogeneity as 109/119 (92%) CpGs had I2<50% (**Table 2**)  Prioritized CpGs (n = 109) with differential methylation in cord blood in relation to maternal circulating vitamin B12 concentrations during pregnancy1IQSEC3PAX8FRG1BPRNASE6PAX8/RPL23AP7PRSS21LOC645166PANX1PTPRN2LOC654342MUC20RPL23AP7CLDN23
Genes (44): GSG1L, FANK1, NTM, NAT16, CLDN23, CDH22, CLDN6, ZNF670, DRC5, OR4K2, PAX8, OR10J5, GREM2, DIRAS3, DSCAML1, SRRM4, FAM24A, IQSEC3, CEP104, CCDC197, MUC4, C8orf33, SIX5, ANO3, HEPACAM2, PRSS21, AGAP1, VIPR2, LHX3, ZNF335, PANX1, KLK9, DRD5, OR1F1, DEFB118, SLC7A11, CRTAC1, MAL2, ACSL6, RBPJL, PABPC3, KRT28, OR10H3, PDLIM4

Column: KEPI_18_2202835.nxml--Transcript_Cluster_Gene
Genes (8): PANX1, PAX8, RNASE6, IQSEC3, CLDN23, PTPRN2, MUC20, PRSS21
